Source: Rummagene, which extracts columns of genes from supplementary tables. Genes are given as human symbols even where the study used another organism, and not in the table's order.

Genes (25): B3GAT1, BTLA, CCR4, CCR6, CCR7, CD14, CD19, CD27, CD4, CD8A, CTLA4, CXCR3, CXCR5, ENTPD1, FAS, FOXP3, HSPA8, ICOS, IKZF2, IL17A, IL7R, KLRG1, TBX21, TIGIT, TNFRSF18
Column: pnas.1908129116.sd01.xlsx-A_Flow_Cytometry-Antibodies_employed_in_flow_cytometry

Genes (45): ACTN4, BATF, BCL2L1, CASP3, CCL5, CCR5, CDC25A, CSTF2, CXCR3, CXCR6, DNASE1L2, DYRK1A, ETS2, FASLG, FOXP3, FUT7, GFI1, GFUS, GZMK, HMGN1, ICAM5, ID3, IL10RB, IL4I1, IL4R, ITGB7, ITPR1, LEF1, LTN1, MAF, MSLN, MSR1, MTA2, MTHFD2, NFATC1, PCSK7, PDCD1, PTPN7, RHOC, RORC, SELPLG, SLC5A3, STOM, SYNPO, TPST1
Column: pnas.1908129116.sd05.xlsx-IPA_signatures-White_Blood_Cells_WBCs

Genes (27): BCL2L1, CASP3, CCR5, CD28, CXCR1, CXCR3, CXCR6, FASLG, FOXP3, GFUS, HMGN1, IL10RA, IL10RB, IL4I1, ITGB7, LDHA, LTN1, MAF, MSLN, MSR1, NFATC1, PCSK7, PDCD1, RHOC, RORC, SLC5A3, STOM
Column: pnas.1908129116.sd05.xlsx-IPA_signatures-Unnamed_1

Genes (35): APOBEC3G, APOL1, BCL2L1, BTG2, CASP3, CCL5, CCR5, CCR7, CD70, CDC25A, CIITA, CXCL9, CXCR3, CYB561, FASLG, GZMH, IDO1, IFI44, IFNAR1, IFNAR2, IL10RA, IL4R, IL6ST, ITPR1, LARGE1, MX1, MX2, PI4K2B, PMAIP1, PRKCE, RTP4, STAP1, TLR3, USP25, USP6NL
Column: pnas.1908129116.sd05.xlsx-IPA_signatures-Unnamed_2

Genes (87): ADAR, AIM2, ANXA5, APOBEC3F, APOBEC3G, APOL1, APOL2, APOL3, AUTS2, BAK1, BCL2L1, BST2, C3AR1, CASP1, CASP3, CCL5, CCR3, CCR5, CD81, CDC25A, CDKN1B, CGAS, CIITA, CISH, CXCR3, DAXX, E2F1, FAS, FASLG, FCGR2B, GBP1, HLA-G, IFI16, IFI35, IFIT3, IFNAR1, IFNAR2, IFNLR1, IL10RA, IL6ST, IL7, ISG15, ITGA4, ITGAM, ITGB1, KLRG1, LARGE1, MCL1, MCRS1, MMP28, MX1, MX2, MYD88, NCR1, NFE2L3, NFKBIA, NMI, OAS1, OAS2, PML, PRF1, PSMB8, PYHIN1, RBX1, RIGI, RIPK1, RPL23A, SERPINB9, SGSM3, SLC2A11, SREBF2, STAT3, TAP1, TBC1D10A, TBX21, TLR3, TNFSF10, TRIM21, TRIM5, TYMP, UBE2L6, ULBP2, USP18, USP6NL, WARS1, ZBP1, ZNRF3
Column: pnas.1908129116.sd05.xlsx-IPA_signatures-T_Cells

Genes (88): ADA, ADAM8, ANXA1, AURKA, BCL2L1, BID, BSG, BUB1, BUB1B, CARD16, CARD6, CASP1, CCL4, CCNA2, CCNB1, CCR5, CD63, CDC123, CDC20, CDCA2, CDCA5, CDCA8, CDKN2B, CDKN2C, CENPE, CHAF1B, CIITA, CISH, CSF2, CTSC, CXCR3, DOK2, F2R, FANCL, FAS, FCGR2B, FOXM1, GABPA, GCLM, HAUS8, HJURP, HOXB4, HRH4, HSPH1, IFNLR1, INPP5D, ITGA4, ITGAM, JAK2, KIF11, LAMP2, LCP1, MAEA, MCM3, MCM6, MKI67, NCAPH, NEK2, NFATC2, NR4A1, NUSAP1, PIK3CG, PLK1, PSEN1, PTK2B, RACGAP1, RBBP4, RBBP9, RIPK2, RRM2, SERPINB9, SLAMF7, SLC1A5, SMC2, SQSTM1, TARP, TICRR, TLR5, TLR9, TNFRSF1B, TNFRSF9, TNFSF14, TOP2A, TP53, TPM4, TPX2, TRIP13, UHRF1
Column: pnas.1908129116.sd05.xlsx-IPA_signatures-Unnamed_4

Genes (11): CCL20, IL10, IL17A, IL17B, IL17C, IL17D, IL17F, IL2, IL22, IL25, TNF
Column: pnas.1908129116.sd03.xlsx-C_Plasma_samples-Cytokines

Paper: PMC6883781
